Paper: PMC10008496
Gene lists read by software from the paper's tables and supplementary files (Rummagene). Names were converted to human gene symbols, whatever the organism studied; row order is not kept.

Column: aging-15-204552-s003.xlsx-Sheet1-Unnamed_3
Caption: C1, 76 cases in FAM cluster C2 and 55 cases in FAM cluster C3 (**Supplementary Table 3**)
Genes (719): ABCB8, ABCF2, ABI3, ACADM, ACAP1, ACCS, ACER3, ACP1, ACP4, ACTB, ACVRL1, ADAP1, ADH5, ADORA2A, ADRB2, ADSS2, AFG2B, AIM2, AIRIM, AKNA, AKT2, ALPK2, AMD1, AMPD1, ANGPTL6, ANKH, ANKRD33, ANKRD7, ANXA11, AP1B1, AP1S1, APBB1IP, APBB3, APEX1, APOBEC3C, APOC1, ARAP1, ARHGAP15, ARHGAP25, ARHGAP30, ARHGAP4, ARHGAP45, ARHGAP9, ARHGDIB, ARHGEF5, ARID1A, ARL6IP6, ARMC10, ARMH1, ARRDC5, ASPHD2, ATG4B, ATP5F1A, ATP5F1C, ATP6V1B2, B3GALT4, B4GALT5, BATF, BCCIP, BEND3, BLK, BRMS1L, BTN3A1, C15orf61, C1QBP, C2, C5orf22, CACYBP, CARD11, CASP2, CASP4, CBLN3, CBX6, CBX7, CCDC138, CCDC32, CCDC88B, CCL19, CCL21, CCL25, CCM2, CCN6, CCR7, CCT7, CD19, CD2, CD200R1, CD22, CD247, CD27, CD28, CD3D, CD3E, CD3G, CD4, CD40LG, CD48, CD5, CD52, CD6, CD7, CD79A, CD79B, CD8A, CDC123, CDC40, CDK16, CDK8, CETP, CFAP52, CFP, CHKB, CIART, CIPC, CKS1B, CLDND2, CLIC5, CLNK, COBLL1, COPS5, COQ10A, CORO1A, COX7A2, CPNE5, CSE1L, CSTF1, CTBP2, CTLA4, CTRL, CTSE, CTSW, CTSZ, CTTNBP2NL, CUL2, CUTA, CXCL13, CXCR3, CXCR5, CYB561A3, CYFIP2, CYP1A1, CYP2S1, CYP4V2, CYSLTR1, CYTIP, DAB2, DAP3, DCAF1, DCAF4, DCAF6, DCANP1, DDX1, DDX21, DEF6, DENND1C, DENND6B, DERL3, DHX15, DHX40, DHX9, DIABLO, DLG3, DLL3, DNAH1, DNAJC11, DNHD1, DOK2, DOK3, DPEP2, DPH2, DSC2, DTHD1, DTYMK, DVL1, DYM, DYNC1I2, DYNLL1, DYNLT1, EAF2, ECD, EFHD2, EIF5A2, ELMO1, EMC4, EML3, ENGASE, EOMES, EPC1, EPCAM, EPN2, ERAP2, ESRP1, ETS1, EXD2, EXOC1, EZH2, FAM107B, FAM111A, FAM153A, FAM177A1, FAM185A, FAM78A, FBP1, FBXL2, FBXO30, FCAR, FCER2, FCHSD2, FCMR, FCRL3, FCRL5, FER, FERMT3, FGD2, FGD3, FGR, FICD, FKBP11, FOSL2, FOXO1, FXYD7, GAB3, GART, GAS7, GBP2, GEN1, GGA2, GIMAP4, GIMAP5, GIMAP7, GLRX3, GMFG, GMIP, GNG8, GNGT2, GNLY, GP1BA, GPCPD1, GPR107, GPR132, GPR18, GPSM3, GPX3, GRAP, GSDMD, GTF2E1, GTF2I, GTF3C4, GTPBP4, GTSF1L, GUCY1B1, GZMA, GZMH, H2AC6, HBP1, HCLS1, HCST, HDAC2, HINT3, HIVEP1, HLA-DMA, HLA-DMB, HLA-DOA, HLA-DQB1, HNRNPD, HNRNPM, HPS5, HSPA8, HSPBP1, HSPD1, HTRA2, HTRA4, IARS2, ICAM3, ICOS, IDO2, IFFO1, IFNA7, IFRD2, IFT81, IGFLR1, IGSF6, IGSF9, IKBKE, IKZF3, IKZF5, IL10RA, IL12RB1, IL16, IL18BP, IL18RAP, IL21R, IL2RG, IL36R, IL4R, ILF2, INPP5D, INTS12, INTS14, IRAG2, IRF1, IRF2BP2, ISG20L2, ITGAX, ITGB7, ITK, IWS1, JADE2, JADE3, JAML, JMJD1C, KATNA1, KBTBD8, KDM5B, KEL, KHDRBS1, KIAA0513, KIF3C, KIF4A, KIF5B, KLF6, KLHL3, KLK1, KNSTRN, LAPTM4B, LAPTM5, LAT, LAT2, LCK, LCNL1, LCP1, LGI4, LIME1, LMBR1, LMF2, LPAR1, LPXN, LRCH4, LRPPRC, LRRC15, LRRC25, LTA, LTB, LTN1, LY6G5C, LY9, LYL1, LYPLA2, MAD2L1, MAEA, MAL, MAN2B1, MAP3K14, MAP4K1, MAP4K3, MASTL, MDN1, MECOM, MECP2, MEF2C, MEI1, METTL18, MGST3, MICA, MIMS1, MLLT10, MLLT6, MMAB, MOB3A, MRPL3, MRPL9, MRS2, MTHFD1L, MVP, MYCBP2, MYH6, MYO1F, MYO1G, MYO6, NAALADL1, NAPSA, NBPF3, NCAPG2, NCKAP1L, NDC1, NDUFB2, NET1, NFKBIZ, NFYA, NIBAN3, NKG7, NLN, NME7, NOL4L, NPAT, NPEPPS, NPSR1, NR1H2, NR1H3, NRBF2, NTMT1, NUDT18, NUP153, NUP205, OAT, OBP2A, OCLN, OLFM2, OPN3, OR14C36, ORC5, OSBPL7, OSGEPL1, P2RX1, P2RY8, PAG1, PAK1IP1, PANK1, PAOX, PARM1, PARVG, PATJ, PATL2, PCED1B, PCSK1N, PDCD1, PDE7A, PDIA6, PEX1, PEX7, PGK1, PGM3, PHC2, PHF10, PHYKPL, PIGC, PIGF, PIGK, PIGS, PIGW, PIK3CD, PIK3IP1, PITPNM2, PLCB2, PLCL2, PLEKHO2, PNMA1, PNOC, POC1A, POFUT1, POFUT4, POGK, POLD4, POLR1A, POLR2B, POLR2D, POLR2J, POT1, POU2AF1, POU2F2, PPAT, PPIL6, PPM1M, PPP1R16B, PPP1R3E, PPP1R8, PPP6R2, PRAM1, PRDM8, PRELID3B, PREX1, PRKAR1B, PRKCB, PRR13, PRR5L, PSMB10, PSMB5, PSMC4, PSORS1C1, PSTPIP1, PTGDS, PTK2B, PTPN21, PTPN22, PTPN6, PTPN7, PTPRCAP, PUM3, PXMP2, PYHIN1, QKI, R3HCC1, RAB24, RAB37, RABL3, RACGAP1, RAD51, RAD54B, RAE1, RAPGEF1, RARS2, RASAL3, RASGEF1A, RASGRP2, RASSF5, RBM28, RCVRN, RENBP, REST, RFC3, RFTN1, RGL4, RHEB, RHOG, RIOK1, RIPK3, RMP64, RNASE10, RNF113A, RNF166, RNF8, RPF2, RPGRIP1L, RRP1B, RSPO2, RSPO3, RUNX3, RUVBL1, S1PR4, SACK1D, SAP30, SASH3, SCAMP1, SCAMP2, SCYL1, SDF2L1, SDHB, SDHC, SEL1L, SELENOV, SELPLG, SENP6, SERF1B, SERPINF1, SETDB2, SFT2D2, SGO2, SH2D1A, SH2D3C, SH3TC1, SHISAL2A, SIDT2, SIL1, SIPA1, SIRPG, SKAP1, SLA, SLA2, SLAMF1, SLC15A3, SLC18A1, SLC1A4, SLC25A24, SLC25A42, SLC4A7, SLIRP, SMAD4, SMAP2, SMARCC1, SMC3, SMS, SNX11, SNX29, SOCS6, SOX9, SP140, SPATA20, SPI1, SPNS3, SPRTN, SPRYD3, SRP9, SRPRB, SSBP1, ST3GAL1, ST3GAL2, STAB1, STARD5, STAT2, STAT4, STAT6, STAU1, STK10, STMN1, STRBP, SUN1, SYNE3, SYPL1, SYVN1, TADA1, TAF10, TAF1B, TAPBP, TBC1D10C, TBC1D32, TBP, TCAIM, TCF4, TCIRG1, TEF, TENT5C, TESC, TESPA1, TGIF1, THBS3, THNSL1, TIPRL, TLK2, TLR9, TMEM138, TMEM156, TMEM168, TMEM209, TMEM237, TMEM41A, TMEM71, TMEM79, TNF, TNFAIP1, TNFRSF13B, TNFRSF13C, TNFRSF14, TNFRSF1B, TNFRSF4, TNFRSF9, TNFSF13, TNFSF14, TNIP1, TNRC6B, TOX2, TPM3, TPST2, TRAF1, TRAF3IP3, TRANK1, TRIM24, TRIM52, TRIM68, TRPS1, TRPV2, TRUB1, TSC22D1, TSG101, TSHZ2, TSPAN31, TSPYL2, TUBA1A, TUBA1C, TUBB, TUBB2A, TUSC1, TXLNG, TXN, TXNDC11, TYMP, TYW1, UBAP2, UBASH3A, UBE2E3, UBL7, UCK2, UCP2, VAMP1, VANGL1, VASH1, VAV1, VCAM1, VDAC1, VPS13C, VPS35, VPS45, WAS, WASL, WDFY3, WDR12, WDR47, WDSUB1, WEE1, WIPF2, WRNIP1, XIRP1, XRCC5, XRN1, YME1L1, ZAP70, ZBED2, ZBTB41, ZC3HAV1L, ZDHHC5, ZIC4, ZNF124, ZNF143, ZNF239, ZNF250, ZNF283, ZNF286A, ZNF410, ZNF425, ZNF567, ZNF571, ZNF586, ZNF627, ZNF671, ZNF679, ZNF683, ZNF77, ZNF831, ZNG1A, ZSWIM6

Column: aging-15-204552-s003.xlsx-Sheet1-Unnamed_6
Caption: C1, 76 cases in FAM cluster C2 and 55 cases in FAM cluster C3 (**Supplementary Table 3**)
Genes (132): ACAP1, ADRB2, AIM2, AKNA, APBB1IP, APOC1, ARHGAP15, ARHGAP25, ARHGAP30, ARMH1, ASPHD2, ATP6V1B2, B4GALT5, BATF, BTN3A1, CASP4, CBX7, CD19, CD2, CD247, CD27, CD3D, CD3E, CD3G, CD48, CD52, CD6, CD7, CD79A, CD8A, CTLA4, CTSZ, CXCL13, CXCR3, CYSLTR1, CYTIP, DCAF4, DCANP1, DEF6, DLL3, DYM, DYNLL1, EOMES, EXD2, FBP1, FCRL5, FERMT3, FGD3, FGR, GBP2, GIMAP4, GMFG, GPCPD1, GPR132, GPSM3, GZMA, GZMH, HCLS1, HLA-DMA, HLA-DMB, HLA-DOA, HSPBP1, ICOS, IFFO1, IGSF6, IL10RA, IL16, IL18BP, IL18RAP, IRAG2, IRF1, ITK, JAML, LAPTM5, LAT2, LCP1, LPXN, LRRC25, LTA, LY9, LYL1, MAP4K1, MEI1, MYH6, MYO1G, NTMT1, P2RY8, PAG1, PARVG, PCED1B, PCSK1N, PITPNM2, PLCL2, PNMA1, PPM1M, PRDM8, PREX1, PRKCB, PSMB10, PSTPIP1, PTPRCAP, PYHIN1, RASAL3, RASGEF1A, RASGRP2, RASSF5, RFTN1, RGL4, S1PR4, SASH3, SH2D1A, SH2D3C, SLA, SLA2, SLAMF1, SLC15A3, STAT4, TBC1D10C, TMED7, TMEM79, TNFRSF13B, TNFRSF1B, TRAF3IP3, TYW1, VAV1, VCAM1, WAS, WIPF2, XRN1, ZAP70, ZBED2, ZNF683

Column: aging-15-204552-s003.xlsx-Sheet1-Unnamed_9
Caption: C1, 76 cases in FAM cluster C2 and 55 cases in FAM cluster C3 (**Supplementary Table 3**)
Genes (8): CXCL13, DCAF4, DLL3, FBP1, IL18RAP, PLCL2, RASGEF1A, SH2D1A
